Paper: PMC8097075
Gene lists read by software from the paper's tables and supplementary files (Rummagene). Names were converted to human gene symbols, whatever the organism studied; row order is not kept.

Column: 41467_2021_22779_MOESM2_ESM.xlsx-Sheet1-Supplementary_Data_1_Genes_comprising_the_Holoclone_signature
Caption: Differential expression analysis unveiled 55**1**  Supplementary Data 1
Genes (513): OIP5, KIF22, PAGR1, SKA1, NXT1, PIGW, NASP, TCF19, MCM8, KIF18B, KLHL13, NPHP1, CEP55, G2E3, SLC68A1, RBMX, CDC45, DHRS13, CDC6, PCNA, SENP1, DEPDC1B, SSX2IP, KIF20A, DEK, BLMH, BUB1, CENPH, GPR63, MCM6, CENPW, PHGDH, SLC36A4, C4orf46, BIRC5, RMI1, DDB2, NUSAP1, E2F8, ORC6, RRM1, STIL, TMEM97, ZFP1, UBE2T, ANP32B, TRAIP, ACAT2, CDC7, PSMG1, PCLAF, BRIX1, MIS18A, SLC25A40, CKS2, LIN9, CCNB2, MCM10, SNRPD1, CDCA7L, SMC3, DNMT3B, CDK1, PRC1, TAF1A, MCM4, RPP30, ALMS1, CCDC138, ZNF511, HACD3, H4C3, FANCD2, CNTRL, CKAP2L, PDS5B, WEE1, RFC2, BRCA1, EXOSC9, NCAPG, CHEK1, NUP37, PSMC3IP, RPL39L, ITGB3BP, SEPHS1, HDHD5, KLHL15, NCAPH, PARP2, SLF1, SFXN1, EXOSC8, GEMIN2, TIMELESS, CHCHD4, NUDT21, EXOSC2, FANCI, ZBED8, HAUS4, KIF14, DBF4, PRPS2, METTL1, CTDSPL2, TUBGCP3, PGBD1, SMC4, MTBP, HNRNPDL, LBR, SNRNP40, HNRNPC, CDKN2C, MAGOH, ZWILCH, MSH6, MIS18BP1, ALYREF, RNF138, GTSE1, RHNO1, PA2G4, RBBP7, CENPF, DNMT1, CDCA7, CTNNAL1, POGLUT2, HJURP, TFAM, NUP160, SUV39H2, ISL1, USP1, ERVMER34-1, UNG, SMC5, POLA1, HMMR, PBK, NUP62, MBOAT1, ATAD5, RPA2, MCM5, TPX2, SASS6, SPAG5, C5orf34, CEP57, PCSK9, TMPO, DDIAS, GINS4, DSCC1, BAG2, TK1, GINS1, POLE2, KNL1, RAD51AP1, BCAT1, TRIM59, PRIM1, LMNB1, CCNE2, CENPM, NEK2, NEURL1B, TRA2B, RACGAP1, LSM6, RPA3, ANP32E, HNRNPD, MYBL2, MIX23, AGPAT5, KIF18A, PIMREG, GINS3, SAPCD2, NEIL3, EVA1C, FBL, MTFP1, HNRNPH3, AURKB, C16orf95, EZH2, ATP23, SAP30, METTL21A, RMI2, PIF1, SRSF3, MCUB, NSD2, PRMT6, TIPIN, CCDC34, HAUS7, RNASEH2A, TBC1D31, CDK4, MDC1, MCMBP, NMU, NUDT1, MCM2, EXO1, TYMS, H2AX, CDCA8, DHTKD1, FLVCR1, TICRR, LRP8, PARPBP, CHPT1, LRR1, ZBTB8A, ARHGAP19, NUP85, CDKN3, SPC25, SHCBP1, TOPBP1, PRTFDC1, CDC25B, NCAPD2, SERTAD4, TEX30, SSRP1, GMPS, PPT1, SCLT1, DKC1, ORC1, CEP78, WDR4, NQO1, MYBL1, COQ2, NEMP1, RAD54B, FEN1, UBE2C, SLBP, RFC5, NFYB, CENPE, TRIP13, SGO2, DIS3L, ASTE1, CDT1, CENPN, FST, FKBP11, SAC3D1, RFC4, TOE1, DONSON, NDC80, MLH1, EPCAM, MED30, DDX11, BARD1, MTHFD1, RAD54L, VRK1, SPDL1, NDC1, NUF2, TIMM10, UBR7, EID3, ASPM, CENPL, BLM, TNNI2, BUD13, CDCA3, ECT2, CCP110, SMC2, RANBP1, H2AZ1, KIF11, STMN1, E2F7, LSM2, PHF5A, NUP155, WLS, CENPQ, NQO2, LYAR, ANLN, SHISA6, TMEM106C, WDHD1, PARP1, CCDC15, TACC3, DTL, PTPN2, ELAVL2, RCC1, MSH2, KIF4A, MICB, BORA, ARHGAP11A, CCNA2, RAD51, CMSS1, NR2C2AP, HYLS1, ESCO2, PM20D2, TIFA, NOM1, ESPL1, NIBAN1, CENPV, DNAJC9, RFC3, TIPE1, CIP2A, KIFC1, KIF15, DLGAP5, KNTC1, CKLF, FIGNL1, TMEM38B, CENPO, TXNDC16, MEST, CDC25C, GPX8, DOCK10, HASPIN, SLC43A3, DDX39A, CDC20, STAG1, MND1, GEN1, AURKA, RBL1, CASP8AP2, MYO19, TEAD4, MIS12, H2AZ2, PDSS1, BRIP1, CEP128, STEAP1, HMGB2, CCNB1, CHAF1A, ARL6IP6, KRTCAP3, CENPU, TTF2, CHAF1B, FANCE, LIN54, SCN4B, OXCT1, INCENP, DDX46, DCLRE1B, PSRC1, EID2B, CGAS, CIBAR1, ATAD2, KIF20B, HELLS, ZNF367, PLK4, KCNS3, POLD3, DNA2, KIF2C, CHRNA5, MCM7, ASF1B, HIP1, GINS2, POC1A, EBP, PFAS, CDCA5, CEP152, MTFR2, EEF1AKMT2, DUT, ABHD10, PRPF38A, FIRRM, NUP107, CIT, BRCA2, GMNN, CACYBP, FANCG, THOC6, GUSB, BCL2L12, CENPA, SF3A3, PSMG3, MAD2L1, FOXM1, REXO5, LSM5, NUCKS1, CENPS, CDC25A, CHTF18, RRM2, AUNIP, CDCA2, KNSTRN, BUB1B, CLSPN, PAK1IP1, TTK, HAT1, FBXO5, SGO1, DTYMK, ERCC6L, LRRCC1, SCARA3, DEPDC1, TAF5, CPAP, FANCB, MRPL11, LMNB2, FAR2, MASTL, PSIP1, SACK1D, NCAPD3, SPC24, MELK, RAD51C, RADX, NUP62CL, LY6D, SKA3, HAUS8, GPSM2, PTTG1, ZWINT, TOP2A, DPYSL2, PAXIP1, HAUS1, MNS1, USP37, TMEM201, TROAP, LIG1, HOXA7, KIF23, CCNF, DSN1, CENPK, SAXO6, PHF19, ZSCAN5A, MCM3, CENPX, RTN4IP1, FAM111B, DCK, ZGRF1, SIVA1, MRTO4, HMGB1, C18orf54, NCAPG2, SLC2A3, MAGOHB, LRRC58, POLQ, NUP54, RBBP4, UTP20, STAMBPL1, STMN3, GAS2L3, MKI67, SKA2, YEATS4, WDR76, FKBP5, THAP11, DYNC2I2, MPHOSPH9
